Paper: PMC9428486
Source: Rummagene, which extracts columns of genes from supplementary tables. Genes are given as human symbols even where the study used another organism, and not in the table's order.

Column: fgene-13-927869.nxml--Symbol
Caption: In total, 30 ferroptosis-related DEGs were found, including 15 upregulated and 15 downregulated genes (**Table 3**)  Ferroptosis differentially expressed genes of preeclampsiaSRXN1EGFRCDO1SLC7A5HIF1ANF2JUNMAPK14FBXW7FTH1PLIN2AKR1C3UBCMAPK3RRM2NQO1NOX1DRD5TXNRD1SETD1BACSL4ZNF419CHMP5DUOX2RIPK1NCF2ATMANGPTL7PGDNFS1
Genes (30): ACSL4, AKR1C3, ANGPTL7, ATM, CDO1, CHMP5, DRD5, DUOX2, EGFR, FBXW7, FTH1, HIF1A, JUN, MAPK14, MAPK3, NCF2, NF2, NFS1, NOX1, NQO1, PGD, PLIN2, RIPK1, RRM2, SETD1B, SLC7A5, SRXN1, TXNRD1, UBC, ZNF419
